Paper: PMC11317949
Source: Rummagene, which extracts columns of genes from supplementary tables. Genes are given as human symbols even where the study used another organism, and not in the table's order.

Column: NRR-20-533.nxml-Table_1-Target_genes
Genes (12): AGRN ARHGEF17 EFHD2 GAPDH GGT5 LRP1 MCAM MRC2 NAMPT PLOD1 RPS27A TECR
